Paper: PMC11754432
Gene lists read by software from the paper's tables and supplementary files (Rummagene). Names were converted to human gene symbols, whatever the organism studied; row order is not kept.

Column: 41419_2025_7357_MOESM1_ESM.docx-1-Primer
Genes (15): GCLM, ALOX15B, CCL2, IL6, HMGCR, EGFR, HMOX1, CXCL10, MSMO1, HMGCS1, CCL5, NQO1, LSS, CXCL8, PPIA

Column: 41419_2025_7357_MOESM2_ESM.pdf-4-ALOX5
Genes (8): ALOX12B, MT-CO2, ALOX12, GAPDH, ALOX15, ALOXE3, MT-CO1, ALOX15B
